Source: Rummagene, which extracts columns of genes from supplementary tables. Genes are given as human symbols even where the study used another organism, and not in the table's order.

Genes (2420): A1BG, AAK1, AAMP, AATF, ABCF1, ABHD14B, ABHD17A, ABHD3, ABI3, ABRACL, ACAA2, ACADVL, ACAP1, ACAT2, ACOT7, ACP1, ACP5, ACTB, ACTG1, ACTN1, ACTN4, ACTR1A, ACTR2, ACTR3, ACYP1, ADA, ADAM8, ADAR, ADD3, ADGRE5, ADGRG1, ADH5, ADI1, ADRM1, ADSL, ADSS2, AGTRAP, AHI1, AHNAK, AHSA1, AIF1, AIMP1, AIP, AK2, AKAP13, AKAP9, AKIRIN1, AKIRIN2, AKNA, AKR1A1, AKR1B1, AKR1C3, AKR7A2, ALDOA, ALG5, ALKBH7, ALOX5AP, AMD1, ANAPC11, ANAPC15, ANAPC16, ANAPC5, ANKRD10, ANKRD12, ANKRD28, ANKRD37, ANKRD44, ANP32A, ANP32B, ANP32E, ANXA1, ANXA11, ANXA2, ANXA2R, ANXA5, ANXA6, ANXA7, AOAH, AP1S1, AP1S2, AP2B1, AP2M1, AP2S1, AP3S1, APBA2, APEX1, APH1A, APMAP, APOBEC3C, APOBEC3G, APOBEC3H, APOC1, APOE, APRT, AQP3, AREG, ARF1, ARF4, ARF5, ARF6, ARGLU1, ARHGAP15, ARHGAP30, ARHGAP45, ARHGAP9, ARHGDIA, ARHGDIB, ARHGEF1, ARID4B, ARID5A, ARID5B, ARL3, ARL4A, ARL4C, ARL5A, ARL6IP1, ARL6IP4, ARL6IP5, ARL6IP6, ARLN, ARPC1B, ARPC2, ARPC3, ARPC4, ARPC5, ARPC5L, ARPP19, ARRB2, ASF1A, ASF1B, ASPM, ATAD2, ATF3, ATF4, ATF6B, ATF7IP2, ATG101, ATG12, ATG2A, ATG3, ATG5, ATM, ATOX1, ATP1A1, ATP1B3, ATP5F1A, ATP5F1B, ATP5F1C, ATP5F1D, ATP5F1E, ATP5IF1, ATP5MC1, ATP5MC2, ATP5MC3, ATP5ME, ATP5MF, ATP5MG, ATP5MJ, ATP5MK, ATP5PB, ATP5PD, ATP5PF, ATP5PO, ATP6AP2, ATP6V0B, ATP6V0E1, ATP6V0E2, ATP6V1D, ATP6V1E1, ATP6V1F, ATP6V1G1, ATP6V1H, ATRAID, ATRX, ATXN1, AUP1, AURKAIP1, AURKB, AZIN1, B2M, B3GAT3, B3GNT2, BABAM1, BACC1, BAD, BAG1, BAG3, BANF1, BATF, BAX, BAZ1A, BAZ1B, BBLN, BCAP31, BCAS2, BCL2, BCL2L12, BCL7B, BCL7C, BCLAF1, BDP1, BHLHE40, BIN1, BIN2, BIRC2, BIRC3, BIRC5, BLOC1S1, BLOC1S2, BNIP3L, BOLA3, BRD2, BRD4, BRIX1, BRK1, BSG, BST2, BTF3, BTF3L4, BTG1, BTG2, BTG3, BTN3A2, BUB3, BUD31, BZW1, C11orf58, C12orf57, C12orf75, C19orf53, C1D, C1QBP, C1orf122, C1orf162, C1orf21, C1orf35, C1orf52, C1orf56, C22orf39, CAB39, CACYBP, CALCOCO2, CALM1, CALM2, CALM3, CALR, CAMK4, CAMLG, CAMTA1, CAND1, CANX, CAP1, CAPG, CAPN1, CAPN2, CAPNS1, CAPZA1, CAPZA2, CAPZB, CARD16, CARD19, CARHSP1, CARS1, CASP1, CASP4, CAST, CBFB, CBX1, CBX3, CBX5, CCDC107, CCDC12, CCDC124, CCDC167, CCDC34, CCDC59, CCDC69, CCDC85B, CCL20, CCL3, CCL3L3, CCL4, CCL4L2, CCL5, CCM2, CCNA2, CCNB1, CCNB2, CCND2, CCND3, CCNDBP1, CCNG1, CCNH, CCNI, CCNL1, CCR6, CCR7, CCT2, CCT3, CCT4, CCT5, CCT6A, CCT7, CCT8, CD160, CD164, CD2, CD247, CD27, CD2BP2, CD300A, CD320, CD3D, CD3E, CD3G, CD4, CD40LG, CD44, CD47, CD48, CD5, CD52, CD53, CD55, CD58, CD59, CD6, CD63, CD69, CD7, CD70, CD74, CD79B, CD82, CD83, CD8A, CD8B, CD96, CD99, CDC123, CDC20, CDC25B, CDC37, CDC42, CDC42EP3, CDC42SE1, CDC42SE2, CDC5L, CDCA3, CDCA4, CDCA5, CDCA8, CDK1, CDK2AP2, CDK4, CDKN1A, CDKN2A, CDKN2C, CDKN2D, CDKN3, CDT1, CEBPB, CEBPD, CELF2, CEMIP2, CENPA, CENPE, CENPF, CENPH, CENPK, CENPM, CENPN, CENPU, CENPW, CEP55, CEP57, CFAP20, CFL1, CFLAR, CGAS, CGGBP1, CHCHD1, CHCHD10, CHCHD2, CHCHD3, CHCHD5, CHD1, CHD2, CHD4, CHMP1A, CHMP1B, CHMP2A, CHMP4A, CHMP4B, CHMP5, CHORDC1, CHRAC1, CHST12, CHST2, CHTOP, CHURC1, CIAO2A, CIAO2B, CIB1, CIRBP, CISD2, CISD3, CITED2, CKAP2, CKAP2L, CKLF, CKS1B, CKS2, CLDN4, CLDND1, CLEC2B, CLEC2D, CLIC1, CLIC3, CLK1, CLNS1A, CLPP, CLSPN, CLTA, CLTB, CMC1, CMC2, CMPK1, CMTM3, CMTM6, CMTM7, CNBP, CNIH1, CNIH4, CNN2, CNOT6L, CNOT7, CNPY3, CNTRL, COA1, COA3, COL6A2, COMMD1, COMMD3, COMMD4, COMMD6, COMMD7, COMMD8, COMT, COMTD1, COPE, COPS3, COPS6, COPS8, COPS9, COPZ1, COQ10B, CORO1A, CORO1B, COTL1, COX14, COX17, COX20, COX4I1, COX5A, COX5B, COX6A1, COX6B1, COX6C, COX7A2, COX7A2L, COX7B, COX8A, COXFA4, CPNE1, CPSF6, CRADD, CRBN, CRELD2, CREM, CRIP1, CRTAM, CSDE1, CSK, CSNK1A1, CSNK2B, CSRNP1, CST7, CSTB, CTCF, CTDSP1, CTLA4, CTSA, CTSB, CTSC, CTSD, CTSH, CTSL, CTSS, CTSW, CUEDC2, CUTA, CWC15, CWC25, CXCL13, CXCL8, CXCR3, CXCR4, CXCR6, CXXC5, CYB5A, CYB5B, CYBA, CYBC1, CYC1, CYCS, CYLD, CYRIB, CYTH1, CYTH4, CYTIP, DAD1, DAP3, DARS1, DAZAP1, DBF4, DBI, DBNL, DCAF7, DCK, DCP2, DCTN2, DCTN3, DCTPP1, DCUN1D5, DCXR, DDA1, DDB2, DDIT3, DDIT4, DDOST, DDRGK1, DDT, DDX17, DDX18, DDX21, DDX24, DDX39A, DDX3X, DDX46, DDX5, DDX6, DECR1, DEDD2, DEF6, DEK, DENND10, DENND2D, DENR, DERL1, DERL2, DGCR6L, DGKZ, DGUOK, DHFR, DHRS7, DHX36, DIAPH1, DLGAP5, DMAC1, DNAJA1, DNAJA2, DNAJA4, DNAJB1, DNAJB11, DNAJB4, DNAJB6, DNAJB9, DNAJC1, DNAJC15, DNAJC7, DNAJC8, DNAJC9, DNM2, DNMT1, DNPH1, DNTTIP2, DOK2, DPM1, DPM2, DPM3, DPP7, DPY30, DR1, DRAM2, DRAP1, DSTN, DTYMK, DUSP1, DUSP10, DUSP2, DUSP23, DUSP4, DUSP5, DUT, DYNC2I2, DYNLL1, DYNLL2, DYNLRB1, DYNLT1, EBP, ECH1, ECHS1, EDF1, EEF1A1, EEF1B2, EEF1E1, EEF1G, EEF2, EFHD2, EGR1, EHD1, EID1, EIF1, EIF1AX, EIF1AY, EIF1B, EIF2A, EIF2AK2, EIF2S2, EIF2S3, EIF3A, EIF3D, EIF3E, EIF3F, EIF3G, EIF3H, EIF3I, EIF3J, EIF3L, EIF3M, EIF4A1, EIF4A2, EIF4A3, EIF4B, EIF4E, EIF4E2, EIF4EBP1, EIF4G2, EIF4H, EIF5, EIF5A, EIF5B, EIF6, ELAVL1, ELF1, ELOB, ELOC, ELOVL5, ELP5, EMB, EMC4, EMC6, EMC7, EMD, EML4, EMP3, ENO1, ENSA, ENTPD1, ENY2, EOMES, EPC1, EPSTI1, ERG28, ERH, ERN1, ERP29, ESD, ETF1, ETFA, ETFB, ETHE1, ETS1, EVI2A, EVI2B, EVL, EWSR1, EXOSC1, EXOSC8, EZH2, EZR, F2R, FAAP20, FABP5, FAM107B, FAM111A, FAM133B, FAM174C, FAM177A1, FAM3C, FAM50A, FAS, FBL, FBXW5, FCER1G, FCGR3A, FCMR, FCRL6, FDFT1, FDPS, FDX1, FEN1, FERMT3, FGFBP2, FGFR1OP2, FGR, FIBP, FIS1, FKBP11, FKBP1A, FKBP2, FKBP3, FKBP4, FKBP5, FKBP8, FLNA, FLT3LG, FMNL1, FNBP1, FNIP1, FOS, FOSB, FOSL2, FOXP1, FOXP3, FRG1, FTH1, FTL, FUBP1, FUNDC2, FUS, FXR1, FXYD5, FYB1, FYN, G3BP2, GABARAP, GABARAPL1, GABARAPL2, GABPB1, GADD45A, GADD45B, GADD45G, GADD45GIP1, GALM, GALNT2, GAPDH, GATA3, GBP1, GBP2, GBP5, GCC2, GDI2, GEM, GET3, GFUS, GGA1, GGCT, GGH, GGNBP2, GHITM, GID8, GIMAP1, GIMAP2, GIMAP4, GIMAP7, GLIPR1, GLIPR2, GLO1, GLOD4, GLRX, GLRX3, GLRX5, GLUL, GMFG, GMNN, GMPS, GNA15, GNAI2, GNAI3, GNAS, GNB1, GNB2, GNG2, GNG5, GNL1, GNLY, GOLGA4, GOLT1B, GPAA1, GPATCH8, GPBP1, GPI, GPN1, GPR171, GPR183, GPR65, GPSM3, GPX1, GPX4, GRB2, GRHPR, GRK6, GRPEL1, GRSF1, GSAP, GSDMD, GSPT1, GSTK1, GSTO1, GSTP1, GTF2A2, GTF2B, GTF2H5, GTF3A, GTF3C1, GTF3C6, GTSE1, GUK1, GUSB, GYG1, GYPC, GZMA, GZMB, GZMH, GZMK, GZMM, H1-10, H1-2, H1-3, H2AC25, H2AJ, H2AX, H2AZ1, H2AZ2, H3-3A, H3-3B, H4C3, HADH, HADHA, HADHB, HAGH, HAT1, HAUS1, HAVCR2, HAX1, HCLS1, HCST, HDAC1, HDAC2, HDDC2, HDGF, HDIP1, HEBP2, HELLS, HERPUD1, HERPUD2, HEXIM1, HIF1A, HIGD1A, HIKESHI, HINT1, HINT2, HIRIP3, HLA-A, HLA-B, HLA-C, HLA-DMA, HLA-DMB, HLA-DPA1, HLA-DPB1, HLA-DQA1, HLA-DQA2, HLA-DQB1, HLA-DRA, HLA-DRB1, HLA-DRB5, HLA-E, HLA-F, HM13, HMGA1, HMGB1, HMGB2, HMGB3, HMGN1, HMGN2, HMGN3, HMMR, HMOX2, HNRNPA0, HNRNPA1, HNRNPA2B1, HNRNPA3, HNRNPAB, HNRNPC, HNRNPD, HNRNPDL, HNRNPF, HNRNPH1, HNRNPH3, HNRNPK, HNRNPL, HNRNPLL, HNRNPM, HNRNPR, HNRNPU, HNRNPUL1, HOPX, HP1BP3, HPGD, HPRT1, HSBP1, HSD17B10, HSD17B11, HSH2D, HSP90AA1, HSP90AB1, HSP90B1, HSPA1A, HSPA1B, HSPA2, HSPA4, HSPA5, HSPA6, HSPA8, HSPA9, HSPB1, HSPD1, HSPE1, HSPH1, HTATIP2, HTATSF1, HTRA2, IAH1, ICA1, ICAM2, ICAM3, ICOS, ID1, ID2, ID3, IDH2, IDH3B, IDH3G, IDI1, IDS, IER2, IER3, IER3IP1, IER5, IFI16, IFI27L1, IFI27L2, IFI35, IFI6, IFITM1, IFITM2, IFITM3, IFNG, IFNGR1, IFRD1, IFT25, IGBP1, IGFBP7, IKZF1, IKZF3, IL10RA, IL2RA, IL2RB, IL2RG, IL32, IL7R, ILF2, ILF3, ILK, IMMT, IMP3, IMPDH2, ING2, INPP5D, INSIG1, INTS6, IQGAP1, IQGAP2, IRF1, ISCA1, ISCU, ISG15, ISG20, ITGA1, ITGA4, ITGAE, ITGB1, ITGB1BP1, ITGB2, ITGB3BP, ITGB7, ITK, ITM2A, ITM2B, ITM2C, ITPA, IVNS1ABP, JAK1, JAML, JCHAIN, JMJD1C, JMJD6, JOSD2, JPT1, JTB, JUN, JUNB, JUND, KARS1, KDELR1, KDELR2, KDM2A, KDM6B, KGD4, KHDRBS1, KIF20B, KIF22, KIF23, KIF2A, KIF5B, KIFC1, KIR2DL4, KLF2, KLF3, KLF6, KLRB1, KLRC1, KLRC2, KLRD1, KLRF1, KLRG1, KMT2E, KPNA2, KPNB1, KRAS, KRR1, KRT10, KRT8, KRTCAP2, KTN1, KXD1, LAG3, LAGE3, LAIR2, LAMP1, LAMTOR1, LAMTOR2, LAMTOR4, LAMTOR5, LAP3, LAPTM4A, LAPTM5, LARP7, LASP1, LAT, LAT2, LAYN, LBH, LBR, LCK, LCP1, LCP2, LDHA, LDHB, LDLR, LDLRAD4, LDLRAP1, LEF1, LEPROTL1, LGALS1, LGALS3, LIG1, LIMD2, LIMS1, LITAF, LLPH, LMAN1, LMAN2, LMF2, LMNA, LMNB1, LMO4, LPIN1, LPXN, LRBA, LRCH4, LRIF1, LRP10, LRPAP1, LRRC59, LRRFIP1, LSM1, LSM2, LSM3, LSM4, LSM5, LSM6, LSM7, LSM8, LSP1, LST1, LTAP1, LTB, LUC7L2, LUC7L3, LUZP1, LY6E, LYAR, LYPLA1, LYST, LYZ, M6PR, MACF1, MACROH2A1, MAD2L1, MAD2L2, MAF, MAF1, MAFF, MAGEH1, MAGOH, MAL, MANF, MAP1LC3A, MAP1LC3B, MAP2K1, MAP2K2, MAP2K3, MAP3K8, MAP4K1, MAP7D1, MAPK1, MAPK1IP1L, MAPRE1, MAPRE2, MARCKSL1, MARK3, MATK, MAZ, MBD4, MBNL1, MBP, MCL1, MCM3, MCM5, MCM7, MCRIP1, MCTS1, MCUB, MDFIC, MDH1, MDH2, MEA1, MEAF6, MED10, MED30, MED4, MESD, METAP2, METTL23, METTL26, METTL5, METTL9, MFF, MFNG, MGAT4A, MGMT, MGST3, MICOS10, MIDN, MIEN1, MIF, MIS18BP1, MITD1, MKI67, MLF2, MMADHC, MOB1A, MOB4, MORF4L1, MORF4L2, MPC1, MPC2, MPDU1, MPG, MPHOSPH8, MPST, MRFAP1, MRPL10, MRPL11, MRPL12, MRPL13, MRPL14, MRPL18, MRPL20, MRPL21, MRPL22, MRPL23, MRPL27, MRPL28, MRPL33, MRPL34, MRPL37, MRPL4, MRPL41, MRPL42, MRPL47, MRPL48, MRPL51, MRPL52, MRPL54, MRPL55, MRPL57, MRPL9, MRPS11, MRPS12, MRPS14, MRPS15, MRPS16, MRPS18C, MRPS21, MRPS33, MRPS34, MRPS6, MRPS7, MSN, MT-ATP6, MT-CO1, MT-CO2, MT-CO3, MT-CYB, MT-ND1, MT-ND2, MT-ND3, MT-ND4, MT-ND4L, MT-ND5, MT1E, MT1X, MT2A, MTCH1, MTCH2, MTDH, MTF2, MTHFD2, MTPN, MX1, MXD1, MXD3, MYADM, MYC, MYDGF, MYH9, MYL12A, MYL12B, MYL6, MYLIP, MYO1F, MYO1G, MYOM2, MZT1, MZT2A, MZT2B, N4BP2L2, NAA10, NAA38, NAA50, NABP2, NACA, NAMPT, NAP1L1, NAP1L4, NAPA, NASP, NBDY, NBEAL1, NBL1, NCAPG, NCAPH2, NCF1, NCOR1, NCOR2, NCR3, NDC80, NDFIP1, NDFIP2, NDUFA1, NDUFA10, NDUFA11, NDUFA12, NDUFA13, NDUFA2, NDUFA3, NDUFA6, NDUFA7, NDUFA8, NDUFA9, NDUFAB1, NDUFAF3, NDUFAF8, NDUFB1, NDUFB10, NDUFB11, NDUFB2, NDUFB3, NDUFB4, NDUFB5, NDUFB6, NDUFB7, NDUFB8, NDUFB9, NDUFC1, NDUFC2, NDUFS2, NDUFS3, NDUFS4, NDUFS5, NDUFS6, NDUFS7, NDUFS8, NDUFV1, NDUFV2, NECAP2, NEDD8, NEDD9, NELFCD, NELFE, NELL2, NENF, NEU1, NFATC2IP, NFE2L2, NFKB2, NFKBIA, NFKBIB, NFKBIE, NHERF1, NHP2, NIBAN1, NICOL1, NINJ1, NKG7, NKRF, NKTR, NMB, NME1, NME3, NMI, NOL7, NONO, NOP10, NOP53, NOP56, NOP58, NOSIP, NPC2, NPM1, NR3C1, NR4A1, NR4A2, NRBP1, NRDC, NSA2, NSD3, NSMCE1, NT5C, NTAN1, NUBP2, NUCB1, NUCB2, NUCKS1, NUCLEOLIN, NUDC, NUDCD2, NUDT1, NUDT2, NUDT21, NUDT4, NUDT5, NUF2, NUSAP1, NUTF2, NXF1, NXT1, OASL, OAT, OAZ1, OAZ2, OCIAD1, OCIAD2, ODC1, ODF2L, OFD1, OGA, OLA1, OPTN, ORC6, ORMDL1, ORMDL2, OSBPL8, OSER1, OSTC, OSTF1, OXA1L, OXNAD1, P4HB, PA2G4, PABPC1, PABPC4, PABPN1, PAFAH1B1, PAFAH1B3, PAG1, PAIP2, PAK2, PAPOLA, PARK7, PARP1, PARP8, PARVG, PAXX, PBDC1, PBK, PBXIP1, PCBP1, PCBP2, PCF11, PCLAF, PCMT1, PCNA, PCSK7, PDAP1, PDCD1, PDCD10, PDCD4, PDCD5, PDCD6, PDCL3, PDE4A, PDE4B, PDE4D, PDIA3, PDIA4, PDIA6, PDLIM2, PDLIM4, PDZD11, PEBP1, PELO, PERP, PET100, PFDN1, PFDN2, PFDN5, PFDN6, PFKL, PFKP, PFN1, PGAM1, PGK1, PGLS, PGP, PHB1, PHB2, PHF19, PHF20, PHF5A, PHIP, PHLDA1, PHLDA2, PHPT1, PHTF2, PIH1D1, PIK3IP1, PIK3R1, PIM1, PIM2, PIM3, PIN1, PIN4, PIP4K2A, PITHD1, PITPNC1, PKM, PKMYT1, PKN1, PLAAT2, PLAAT3, PLAAT4, PLAC8, PLAUR, PLEK, PLEKHJ1, PLGRKT, PLIN2, PLK3, PLP2, PLSCR1, PMAIP1, PMF1, PMM1, PMVK, PNISR, PNKD, PNKP, PNN, PNRC1, PNRC2, POLD2, POLE3, POLE4, POLR1F, POLR1H, POLR2E, POLR2F, POLR2G, POLR2H, POLR2I, POLR2J, POLR2J3, POLR2K, POLR2L, POLR3GL, POMP, POP5, POP7, PPA1, PPDPF, PPHLN1, PPIA, PPIB, PPIG, PPIH, PPIL3, PPM1G, PPP1CA, PPP1CB, PPP1CC, PPP1R15A, PPP1R18, PPP1R2, PPP1R7, PPP2CA, PPP2R1A, PPP2R2A, PPP2R3C, PPP2R5C, PPP4C, PPP4R2, PPP6C, PPT1, PRC1, PRDM1, PRDX1, PRDX2, PRDX3, PRDX5, PRDX6, PRELID1, PRELID3B, PRF1, PRKAR1A, PRKCB, PRKCH, PRKCSH, PRMT1, PRMT2, PRNP, PRP4K, PRPF31, PRPF38A, PRPF38B, PRPF40A, PRPS1, PRPSAP1, PRR13, PRRC2C, PRRG4, PRSS23, PSAP, PSENEN, PSIP1, PSMA1, PSMA2, PSMA3, PSMA4, PSMA5, PSMA7, PSMB1, PSMB10, PSMB2, PSMB3, PSMB4, PSMB6, PSMB7, PSMB8, PSMB9, PSMC1, PSMC2, PSMC3, PSMC4, PSMC5, PSMC6, PSMD11, PSMD13, PSMD14, PSMD2, PSMD3, PSMD4, PSMD6, PSMD7, PSMD8, PSMD9, PSME1, PSME2, PSME3IP1, PSMF1, PSMG2, PSTPIP1, PTBP1, PTGDR, PTGDS, PTGER2, PTGER4, PTGES3, PTMA, PTMS, PTP4A1, PTP4A2, PTPN1, PTPN18, PTPN2, PTPN22, PTPN4, PTPN6, PTPN7, PTPRC, PTTG1, PUF60, PYCARD, PYHIN1, PYURF, RAB11A, RAB11B, RAB11FIP1, RAB14, RAB1A, RAB1B, RAB27A, RAB2A, RAB5C, RAB5IF, RAB7A, RAB8A, RABAC1, RABGGTB, RABIF, RAC1, RAC2, RACGAP1, RACK1, RAD21, RAD23A, RAD23B, RAD51AP1, RAD51C, RAD9A, RALA, RALBP1, RALY, RAMAC, RAN, RANBP1, RANGAP1, RANGRF, RAP1A, RAP1B, RASAL3, RASGRP2, RASSF1, RASSF5, RBBP4, RBBP6, RBBP7, RBCK1, RBIS, RBL2, RBM17, RBM22, RBM23, RBM25, RBM3, RBM39, RBM42, RBM8A, RBMS1, RBMX, RBPJ, RBX1, RCAN3, RCN2, RCSD1, REEP5, REL, RELB, RER1, RESF1, REX1BD, RFC1, RGCC, RGS1, RGS10, RGS16, RGS19, RGS2, RHBDD2, RHEB, RHNO1, RHOA, RHOB, RHOC, RHOF, RHOG, RHOH, RIC8A, RILPL2, RIPOR2, RNASEH2A, RNASEH2B, RNASEH2C, RNASET2, RNF115, RNF125, RNF126, RNF139, RNF145, RNF166, RNF167, RNF181, RNF187, RNF19A, RNF213, RNF5, RNF7, RNMT, RNPS1, ROCK1, ROMO1, RORA, RPA1, RPA2, RPA3, RPF1, RPIA, RPL10, RPL10A, RPL11, RPL12, RPL13, RPL13A, RPL14, RPL15, RPL17, RPL18, RPL18A, RPL19, RPL21, RPL22, RPL22L1, RPL23, RPL23A, RPL24, RPL26, RPL26L1, RPL27, RPL27A, RPL29, RPL3, RPL30, RPL31, RPL32, RPL34, RPL35, RPL35A, RPL36, RPL36A, RPL37, RPL37A, RPL38, RPL39, RPL39L, RPL4, RPL41, RPL5, RPL6, RPL7, RPL7A, RPL8, RPL9, RPLP0, RPLP1, RPLP2, RPN1, RPN2, RPS10, RPS12, RPS13, RPS14, RPS15, RPS15A, RPS16, RPS17, RPS18, RPS19BP1, RPS2, RPS20, RPS21, RPS23, RPS24, RPS25, RPS26, RPS27, RPS27A, RPS27L, RPS28, RPS29, RPS3, RPS3A, RPS4X, RPS4Y1, RPS5, RPS6, RPS7, RPS8, RPS9, RPSA, RRM1, RRM2, RRP7A, RSBN1, RSL1D1, RSL24D1, RSRC2, RSRP1, RTF1, RTF2, RTN3, RTN4, RTRAF, RUNX3, RUVBL2, S100A10, S100A11, S100A4, S100A6, S1PR4, S1PR5, SAC3D1, SAE1, SAMD3, SAMHD1, SAMSN1, SAP18, SAP30BP, SAR1A, SARAF, SASH3, SAT1, SATB1, SBDS, SCAF11, SCAMP2, SCAND1, SCCPDH, SCNM1, SCP2, SDCBP, SDF2L1, SDF4, SDHA, SDHAF2, SDHB, SDHC, SDHD, SEC11A, SEC11C, SEC13, SEC61B, SEC61G, SEC62, SELENOH, SELENOK, SELENOT, SELENOW, SELL, SELPLG, SERBP1, SERF2, SERINC5, SERP1, SERPINB1, SERPINB6, SERPINB9, SERPINH1, SERTAD1, SET, SF1, SF3B1, SF3B2, SF3B4, SF3B5, SF3B6, SFPQ, SFT2D1, SFXN1, SGK1, SGO1, SGO2, SH2D1A, SH2D1B, SH2D2A, SH3BGRL, SH3BGRL3, SH3BP1, SH3BP5, SH3GLB1, SH3KBP1, SH3YL1, SHFL, SHISA5, SHKBP1, SIAH2, SIGIRR, SIPA1, SIRAL2, SIRPG, SIT1, SIVA1, SKA2, SKAP1, SKP1, SLA, SLA2, SLBP, SLC20A1, SLC25A11, SLC25A3, SLC25A39, SLC25A5, SLC25A6, SLC2A3, SLC38A2, SLC3A2, SLC75A1, SLC7A5, SLF1, SLIRP, SLTM, SMAP2, SMARCA5, SMARCB1, SMARCE1, SMC1A, SMC2, SMC3, SMC4, SMCHD1, SMDT1, SMIM19, SMIM26, SMIM3, SMIM7, SMS, SNF8, SNRNP200, SNRNP25, SNRNP27, SNRNP40, SNRNP70, SNRPA, SNRPA1, SNRPB, SNRPB2, SNRPC, SNRPD1, SNRPD3, SNRPE, SNRPF, SNRPG, SNU13, SNW1, SNX10, SNX17, SNX3, SNX5, SOCS1, SOCS3, SOD1, SOD2, SON, SORL1, SOX4, SP100, SP140, SPAG7, SPC24, SPC25, SPCS1, SPCS2, SPCS3, SPN, SPOCK2, SPON2, SPP1, SPPL2A, SPRY1, SPTY2D1, SQOR, SQSTM1, SRA1, SREK1, SREK1IP1, SRGN, SRI, SRP14, SRP19, SRP72, SRP9, SRRM1, SRRM2, SRRT, SRSF1, SRSF10, SRSF11, SRSF2, SRSF3, SRSF4, SRSF5, SRSF7, SRSF8, SRSF9, SS18L2, SSBP1, SSBP4, SSNA1, SSR1, SSR3, SSR4, SSRP1, SSU72, ST13, STAT1, STAT3, STAT4, STING1, STIP1, STK10, STK17A, STK17B, STK4, STMN1, STMP1, STOML2, STRAP, STT3B, STUB1, STX10, STX11, STXBP2, SUB1, SUCLG1, SUGT1, SUMF2, SUMO1, SUMO2, SUMO3, SUN2, SUPT16H, SUPT3H, SUPT4H1, SURF4, SUSD3, SUZ12, SVIP, SYAP1, SYF2, SYNCRIP, SYNE1, SYNE2, SYNGR1, SYNGR2, SYTL1, SYTL3, SZRD1, TACC1, TACC3, TADA3, TAF15, TAF1D, TAF7, TAF9, TAGAP, TAGLN2, TALDO1, TANK, TAP1, TAP2, TAPBP, TAX1BP1, TBC1D10C, TBC1D4, TBCA, TBCB, TBCC, TBX21, TC2N, TCEA1, TCF19, TCF25, TCF7, TCP1, TDG, TECR, TERF2IP, TESC, TEX264, TEX30, TFDP1, TFDP2, TGFB1, TGIF1, THEMIS, THOC7, THRAP3, THYN1, TIFA, TIGIT, TIMM10, TIMM13, TIMM17A, TIMM17B, TIMM8B, TIMP1, TIPARP, TIPRL, TK1, TKT, TLE1, TLE4, TLE5, TLN1, TMA7, TMBIM4, TMBIM6, TMC6, TMCO1, TMED10, TMED2, TMED3, TMED9, TMEM106C, TMEM107, TMEM109, TMEM123, TMEM126A, TMEM141, TMEM14A, TMEM14B, TMEM14C, TMEM160, TMEM165, TMEM167A, TMEM179B, TMEM183A, TMEM208, TMEM219, TMEM230, TMEM243, TMEM256, TMEM258, TMEM50A, TMEM59, TMEM70, TMIGD2, TMPO, TMSB10, TMSB4X, TMUB1, TMX1, TNF, TNFAIP3, TNFAIP8, TNFRSF14, TNFRSF18, TNFRSF1B, TNFRSF25, TNFRSF4, TNFRSF9, TNFSF10, TNFSF4, TNIP1, TNIP2, TNRC6B, TOB1, TOB2, TOMM22, TOMM5, TOMM7, TOP1, TOP2A, TOPORS, TOR3A, TPGS2, TPI1, TPM3, TPM4, TPR, TPRKB, TPST2, TPT1, TPX2, TRA2B, TRABD, TRABD2A, TRADD, TRAF3IP3, TRAF5, TRAM1, TRAPPC1, TRAPPC2L, TRAPPC3, TRAPPC4, TRAT1, TRIAP1, TRIR, TRMT112, TROAP, TSC22D3, TSC22D4, TSEN54, TSHZ2, TSLIG1, TSPO, TSPYL2, TSR2, TSTD1, TTC3, TTC38, TTC39C, TUBA1A, TUBA1B, TUBA1C, TUBA4A, TUBB, TUBB2A, TUBB4B, TUFM, TWF2, TXK, TXN, TXN2, TXNDC12, TXNDC17, TXNIP, TXNL1, TXNL4A, TYMP, TYMS, TYROBP, TZMP1, U2AF2, U2SURP, UBA2, UBA52, UBALD2, UBB, UBC, UBE2A, UBE2B, UBE2C, UBE2D2, UBE2D3, UBE2E3, UBE2F, UBE2I, UBE2J2, UBE2K, UBE2L3, UBE2L6, UBE2N, UBE2S, UBE2T, UBE2V2, UBL5, UBXN4, UCP2, UFC1, UFD1, UGP2, UHRF1, UPF2, UPF3A, UPP1, UQCC2, UQCR10, UQCR11, UQCRC1, UQCRC2, UQCRFS1, UQCRH, UQCRQ, URM1, USP1, USP15, USP48, UTP11, UTS2, UXT, VAMP2, VAMP5, VAMP8, VAPA, VASP, VBP1, VCAM1, VCF1, VCP, VDAC1, VDAC2, VDAC3, VIM, VKORC1, VMA21, VMP1, VOPP1, VPS26A, VPS28, VPS29, VPS37B, VPS51, VRK1, VSIR, WAS, WASF2, WASHC3, WBP11, WDR1, WDR54, WDR74, WDR83OS, WIPF1, WSB1, WTAP, XBP1, XCL1, XCL2, XRCC5, XRCC6, XRN2, YAF2, YBX1, YBX3, YEATS4, YIF1A, YIPF5, YME1L1, YPEL3, YPEL5, YTHDF2, YWHAB, YWHAE, YWHAH, YWHAQ, YWHAZ, YY1, ZAP70, ZBTB16, ZBTB35, ZC3H12A, ZC3H13, ZC3H15, ZC3HAV1, ZCRB1, ZDHHC12, ZEB2, ZFAND1, ZFAND2A, ZFAND2B, ZFAND5, ZFAND6, ZFP36, ZFP36L1, ZFP36L2, ZMAT2, ZNF207, ZNF331, ZNF428, ZNF622, ZNF683, ZNF706, ZNHIT1, ZWINT, ZYX
Column: 41421_2021_312_MOESM4_ESM.xlsx-Table_S3d_DEGs_T_and_NK_Cells-Table_S3d_DEGs_of_T_and_NK_cell_types
Caption: of immunoglobulin and cell proliferation markers (e.g., MKI67, CDC20, CDKN3, and CCNB2) (Supplementary Table **S3**)  Supplementary Table S3

Paper: PMC8421363
